Paper: PMC11099113
Gene lists read by software from the paper's tables and supplementary files (Rummagene). Names were converted to human gene symbols, whatever the organism studied; row order is not kept.

Column: 41698_2024_594_MOESM1_ESM.pdf-0-Unnamed_0
Genes (22): CABLES1 ABCB1 ADAMTS20 CCDC88C ATP6V0A2 CARD11 CCL11 AOC1 ADAMTS8 ADAMTS18 ABCA1 AMIGO2 ALKBH7 CST4 ADAMTS7 COL25A1 ABCC2 CDH1 QTGAL CSPG5 CHSY1 CD40LG

Column: 41698_2024_594_MOESM1_ESM.pdf-1-CYP1B1
Genes (27): DAZAP2 EPHA6 MBL2 ERCC2 MUC4 LBR PLIN4 HGS EGFR LAMA1 NOTCH4 KAT6A FABP2 HSPG2 KMT2C LAMC3 PATJ CYP2S1 HLA-DRA IRS2 GFRA4 LAMA2 PKHD1 MMP17 DHRS3 ITPR3 IFT140

Column: 41698_2024_594_MOESM1_ESM.pdf-2-PLIN5
Genes (15): SALL1 UST SPTB PREX2 PRKCI PSPN STK10 RXRB SLCO1B1 POU5F1 SLC38A9 SLC1A6 SBF2 ZBTB33 RDH8
